Paper: PMC12721125 (part 158 of 164)
Source: Rummagene, which extracts columns of genes from supplementary tables. Genes are given as human symbols even where the study used another organism, and not in the table's order.

Column: peerj-13-20467-s006.xlsx-c5_go_v2023_2_Hs_symbols-Unnamed_1590
Genes (36): SIRT5, STAT5A, USP47, TAB2, ZC3H12A, VGF, TSHR, TTC36, UNC13A, TMPRSS3, CRIPTO, WSCD1, TENT4B, TUFM, TMEM70, WDPCP, ZDHHC6, SDHB, TFAP4, YTHDF3, SYN1, TAS2R13, SOX5, UBE2O, SPP1, TNFAIP3, SPRY2, ZNF774, YTHDF2, TGFA, SEPHS2, RIPK1, TFPT, TRIM21, YWHAH, TNFRSF14

Column: peerj-13-20467-s006.xlsx-c5_go_v2023_2_Hs_symbols-Unnamed_1591
Genes (37): YTHDF3, TRIM22, TGFBR1, SDHC, ZFP91, ZDHHC7, TFF1, TERT, SRC, TTC8, RIPK2, TSKU, WSCD2, SPRED1, VHL, TAB3, TEK, SOX6, UBE2Q1, ZAR1, TNFRSF1A, USP48, TMPRSS6, YY1, TGFB1, SEPSECS, STAT5B, WDR11, UNC13B, TNFAIP6, ZNF358, TUSC2, TBCD, SYNE1, ZNF776, CNOT12, SIVA1

Column: peerj-13-20467-s006.xlsx-c5_go_v2023_2_Hs_symbols-Unnamed_1592
Genes (37): TELO2, TESC, SDHD, USP49, TGFB1I1, VIP, SPRED2, TUSC3, ZNF362, TNFRSF11A, SOX7, ZAP70, ZNF778, TTL, TNN, SIX1, UBE2Q2, TRIM23, TSLP, SYNGR3, YY1, WDR19, ZFYVE28, TBCE, ZDHHC9, SRCIN1, TNFRSF1B, RIPK3, TAC1, STAT6, UNC13C, WWOX, TGFBR2, SERBP1, TMTC2, TFPI, ZBTB20

Column: peerj-13-20467-s006.xlsx-c5_go_v2023_2_Hs_symbols-Unnamed_1593
Genes (37): RIPK4, WDR35, XPR1, SPRING1, STC1, TMTC4, SRF, TET1, ZGPAT, FYRD1, TNNC1, TNFSF18, ZC3H12A, ZAR1, THBD, USP5, ZNF366, ZNF780A, TENM1, TRIM25, SERINC3, UPB1, VIPAS39, TSPO, TAC4, TNFRSF1B, SYNJ2BP, SDR16C5, SOX8, TUT1, SIX3, TGFB1, ZFAND1, ZBED2, TTLL1, UBE2QL1, TGFB2

Column: peerj-13-20467-s006.xlsx-c5_go_v2023_2_Hs_symbols-Unnamed_1594
Genes (37): TERF2IP, TNNI3, TUBA1A, SOX9, RIT1, THG1L, USP50, ZBED6, TWNK, ZC3H12D, FASTKD4, TRIM26, ZNF367, UQCC1, TTBK1, SIX4, TET2, ZAR1L, TGFB1I1, TACR1, SRGAP1, SDR9C7, UBE2R2, TNFSF4, ZNF16, STC2, SERINC5, ZNF780B, VLDLR, TNF, SYP, ZFAND2A, TNFSF10, SPRTN, TGFB3, WDR44, XYLT1

Column: peerj-13-20467-s006.xlsx-c5_go_v2023_2_Hs_symbols-Unnamed_1595
Genes (37): ZNF592, TAFA3, ZNF37A, ZBTB20, TGFB2, ZC3H14, TICAM1, TNRC18, STIM1, UBE2S, XYLT2, SYT1, TTPA, UQCC2, SKIL, TXN2, SRGAP2, SDS, TFG, USP51, TNFAIP3, SQSTM1, TRIM27, VMP1, TUBB2B, TBX2, SP1, TNFSF11, ZBTB1, ZNF782, WDR47, ZFAND2B, RIT2, TET3, SERP1, TGFBR1, TNIP1

Column: peerj-13-20467-s006.xlsx-c5_go_v2023_2_Hs_symbols-Unnamed_1596
Genes (37): RNASEL, USP6, TXNRD1, WDR54, ZNF382, UQCC3, ZNF622, VPS11, TGFBR2, TRIM28, TANK, ZNF784, STK11, SYT10, SESN2, TNIP3, YES1, ZBTB7B, TBX20, SDSL, ZBTB16, TFRC, TUBB3, TNFRSF11A, SP100, SRGAP2C, SRC, UBE2T, ZFAND6, SKP2, TUSC2, ZC3H18, TNXB, TF, TGFB3, TNFSF18, TMED10

Column: peerj-13-20467-s006.xlsx-c5_go_v2023_2_Hs_symbols-Unnamed_1597
Genes (37): TNN, ZC3H4, TMEM183A, TGFA, TUBGCP2, TOP1, TWF1, ZBTB46, ZNF675, WDR90, UBE2U, SGMS1, VPS13A, SRD5A1, ZNF383, ZFYVE16, TGFBR3, RND1, ZC3H10, TNFSF8, SYT11, TFAM, UQCC4, ZNF785, TRIM29, SP2, TBX3, TXNRD2, USP7, TNFRSF11B, TGFBR1, SEC14L2, YIF1A, STK24, SLC1A1, TAP1, SRGAP3

Column: peerj-13-20467-s006.xlsx-c5_go_v2023_2_Hs_symbols-Unnamed_1598
Genes (35): SP3, TWF2, UBE2W, TGM2, TOP2A, ZFYVE9, SRP54, RND2, TULP1, SGMS2, USP8, ZNF384, TNFSF9, TRIM3, TGFB1, SELENOS, SLC25A27, TARBP2, YIF1B, ZNF786, TGFBR2, SYT12, TCIM, TNFRSF13B, ZC3HAV1, ZC3H12A, WEE1, TFAP2A, VPS13C, ZBTB7B, STK25, SREBF1, TXNRD3, UQCC5, TNR

Column: peerj-13-20467-s006.xlsx-c5_go_v2023_2_Hs_symbols-Unnamed_1599
Genes (36): ZBTB7C, TNS2, RND3, TYMS, ZIC1, TNIK, TDRD1, SP4, TRIM31, UBE2Z, TWIST1, SREBF2, VPS13D, TNFRSF17, TULP3, ZC3H12D, SGPL1, TGFBR3, TGFB2, ZNF391, UQCC6, TOP2B, TFAP2B, ZCCHC17, SEPHS1, TARM1, VMA12, USP9X, SRPX2, SYT13, YIPF1, THBS1, SLC25A31, WHAMM, STK26, ZNF787

Column: peerj-13-20467-s006.xlsx-c5_go_v2023_2_Hs_symbols-Unnamed_1600
Genes (36): TDRD12, UBA1, RNF112, ZNF789, UCK1, UQCRFS1, ZC3H14, TGFB3, ZCCHC7, SGPP1, TNFSF11, TASL, SYT15, YIPF2, ZC3H12A, THPO, TOX, SLC25A4, SP5, TXK, SEPHS2, TOB1, TNKS, WHRN, USP9Y, ZNF394, TUNAR, TGFBR3L, VPS16, ZMPSTE24, TRIM32, STK39, SSH1, TMEM258, SRF, TFAP2C

Column: peerj-13-20467-s006.xlsx-c5_go_v2023_2_Hs_symbols-Unnamed_1601
Genes (36): SYT17, TGFBR1, USH1C, TGFBRAP1, THRB, SLC25A5, SP6, UCK2, STRA8, ZNF205, RNF213, ZCCHC8, SRPX, TOX2, USPL1, ZNF79, TRIM34, TNKS2, TWF1, SST, ZC3H8, TNFAIP1, WNT1, ZC3H7A, TAX1BP1, TDRD9, SGPP2, TNFSF13B, YIPF3, TFAP2D, UBA52, SERINC3, TP53, VPS18, ZNF395, TYK2

Column: peerj-13-20467-s006.xlsx-c5_go_v2023_2_Hs_symbols-Unnamed_1602
Genes (36): ZNF396, ZNF790, TDRKH, SSTR4, TOP2A, ZPR1, TIAL1, USP16, TWF2, SRXN1, VPS25, WNT3, YIPF4, SLC25A6, ZFP36, UBB, TBK1, RNGTT, TRIM35, TNN, TNFSF14, TGIF1, TGFBR2, TOX3, TYROBP, STRN3, SYT2, ZC3H7B, SH3BGRL, SP7, TP53BP1, SERINC5, UCKL1, TFAP2E, VASH1, ZC4H2

Column: peerj-13-20467-s006.xlsx-c5_go_v2023_2_Hs_symbols-Unnamed_1603
Genes (36): USP39, YIPF5, TNR, SERP1, UGDH, ZC3HAV1, SYT3, ZDHHC21, TBKBP1, ZNF791, TFAP4, TNNI3, ZW10, TELO2, TOP3A, TRIM38, UBC, TOX4, ZFP36L1, TICAM1, TGFBR3, STX4, ZNF397, SSRP1, WNT3A, TGM2, SHFL, RNLS, SSX2IP, TWIST1, VPS26A, TP63, VASH2, UCN, SLC27A4, SP8

Column: peerj-13-20467-s006.xlsx-c5_go_v2023_2_Hs_symbols-Unnamed_1604
Genes (35): UCP1, TRIM4, TYRO3, ST8SIA1, TNXB, ZFP36L2, SYT4, ZNF398, VCP, TICAM2, USP4, TGM2, WNT5A, SP9, TBXA2R, STXBP1, TPBG, ZCCHC7, TH, TOPORS, VPS26B, ROCK1, ST3GAL4, UHMK1, TFCP2, SLC35F6, ZNF792, YIPF6, ZEB1, UBIAD1, SHMT1, SERPINA12, TNS2, TP53, TENT4A

Column: peerj-13-20467-s006.xlsx-c5_go_v2023_2_Hs_symbols-Unnamed_1605
Genes (33): TRIM40, TFCP2L1, ROCK2, SYT5, ULK1, TOX4, SPAG5, UCP1, THBS1, TENT4B, UCP2, STAC, TPBGL, ZEB2, VCPIP1, TIFA, ZFYVE1, SLC39A10, WNT7A, TP53INP2, STXBP3, TCIRG1, TP63, SESN2, VPS26C, STAP1, SHMT2, UBA6, TOR1A, ZNF404, YIPF7, USP50, ZNF793

Column: peerj-13-20467-s006.xlsx-c5_go_v2023_2_Hs_symbols-Unnamed_1606
Genes (35): TPT1, THOC1, ROR1, VPS28, WNT7B, TP53BP1, STAT6, UBB, THRA, TENT5B, ZNF799, UVRAG, TP63, STXBP4, SFXN1, ZFP36, UCP2, UFL1, ZFHX2, ZNF408, TRIM41, TFDP1, CRIPTO, SLC40A1, SIRT3, ZFYVE26, ULK2, TIMP3, SPATA22, VEGFA, YKT6, TPCN1, SYT6, TPM1, STARD13

Column: peerj-13-20467-s006.xlsx-c5_go_v2023_2_Hs_symbols-Unnamed_1607
Genes (35): SPC24, TPM2, THRB, ZNF8, TIRAP, SLC46A2, ZFHX3, VAMP1, VHL, ROR2, TPBG, ZFP36L1, STAT1, UNC13B, ZDHHC1, SYT7, TERB1, WRAP73, VPS29, TPCN2, TRABD2A, ULK3, UCHL1, ZHX2, SKIC2, SFXN3, TPR, SUCNR1, TEK, THOC5, UCP3, TRIM43, TFDP2, ZNF41, STAU1

Column: peerj-13-20467-s006.xlsx-c5_go_v2023_2_Hs_symbols-Unnamed_1608
Genes (35): ROS1, SGPL1, UFL1, VAMP2, TICAM1, WTIP, ZNF410, SULT1A3, THPO, VPS33A, ZNF80, SLC5A11, TRIM43B, TERB2, UCN, TRAF2, SPC25, TPM3, STAU2, STAT3, SKIC3, ZFP36L2, UNC93B1, ZFP36, TPBGL, ZDHHC11, ZKSCAN3, TPP1, TF, SYT8, TLR1, TRABD2B, ULK4, VPS25, TFE3

Column: peerj-13-20467-s006.xlsx-c5_go_v2023_2_Hs_symbols-Unnamed_1609
Genes (34): IFT54, VPS28, TFEB, TLR2, STAT5A, SYT9, ZFPM1, SPDEF, TIGAR, TERF1, TIAL1, STC1, ZNF805, USF1, SGPP1, TPP2, UFL1, RP2, VPS33B, TPM4, ZNF414, WWTR1, TPGS1, TRIM44, ZDHHC11B, SKIC8, ZMPSTE24, VAMP3, UPF1, ULK1, SLC5A8, ZFP36L1, SULT1A4, TRAF3

Column: peerj-13-20467-s006.xlsx-c5_go_v2023_2_Hs_symbols-Unnamed_1610
Genes (35): SLC7A11, ZNF418, UNG, ZFP36L2, USP50, XK, TPRG1L, VPS35, UGCG, TRAF7, TPR, UXS1, TIAM1, SYAP1, ZNF808, SLBP, ZNF415, STC2, VPS36, TFEC, VAMP4, SYTL4, ZHX2, TRIM48, TRAFD1, SGPP2, TIMELESS, TFR2, STAT5B, TLR3, SPDL1, TPT1, TERF2, RPS6KA1, ZDHHC12

Column: peerj-13-20467-s006.xlsx-c5_go_v2023_2_Hs_symbols-Unnamed_1611
Genes (35): YAP1, ZNF416, TRA2B, STK11, TLR4, SHMT1, UGDH, UQCC1, VARS1, TRAIP, TFPT, ZFPM1, UTP25, TRERF1, SYBU, ZNF81, TIMP1, RPS6KA2, TRIM49, SLC10A7, STC1, VAMP8, TERT, ZMPSTE24, ZDHHC13, VPS35L, TIAM2, VPS37A, TACR1, SPDYA, TRADD, TRABD2A, TFRC, ZNRF3, SLC7A5

Column: peerj-13-20467-s006.xlsx-c5_go_v2023_2_Hs_symbols-Unnamed_1612
Genes (35): TREX1, ZFPM2, TESMIN, VPS37B, ZNF417, SYT1, VAMP7, SPHK2, TFR2, TRABD2B, SLC11A2, ZNF813, STK24, TRAF3IP2, UQCC2, ZDHHC14, TRAP1, SLC9A1, TLR6, YTHDF1, RPS6KA3, VASP, TRAF2, SHMT2, ZNF148, STK10, TGFB1, TRIM49B, TACR2, UGT8, TIMP2, VARS2, TICAM1, VPS36, ZPBP2

Column: peerj-13-20467-s006.xlsx-c5_go_v2023_2_Hs_symbols-Unnamed_1613
Genes (34): STK25, UQCC3, ZNF814, VBP1, TRAF6, TRH, ZDHHC15, SLC19A2, VPS37A, TLR7, TICAM2, THBS1, VPS37C, SPI1, UHMK1, TRIM49C, SHPK, ZNF281, SYT10, TRIM40, TREM2, TGFB1, YWHAH, STK24, TAMALIN, ZFYVE27, TIMP3, TET2, ZPR1, VAMP8, RPS6KA4, SLFN12, ZNF418, VCP

Column: peerj-13-20467-s006.xlsx-c5_go_v2023_2_Hs_symbols-Unnamed_1614
Genes (33): SIK1, TRDN, TREX1, THEMIS2, TEX11, SPIB, ZNF304, VASH2, VCP, UQCC4, ZDHHC15, ZSWIM8, TRMT10C, ZNF816, RPS6KA5, ZDHHC16, TIMP4, SLC19A3, TARDBP, ZHX2, TRIM49D1, VPS37B, VPS4A, TIFA, VPS37D, SYT11, ULK1, ZNF419, STK26, TLR9, TRHDE, SLIT2, TGFB1I1

Column: peerj-13-20467-s006.xlsx-c5_go_v2023_2_Hs_symbols-Unnamed_1615
Genes (33): SLIT3, TREM2, TM2D3, SYT12, VPS4B, STK3, TIFAB, ZNF410, ZNF821, SIRT1, TGFB2, RPS6KA6, ZHX3, ZNF420, VDAC2, TRMT6, TRIM24, TRIM49D2, UQCC5, SLC1A1, STK39, ULK2, TRIO, SPIC, TIAL1, VPS4A, TEX12, ZDHHC17, VPS37C, TBC1D20, VAV1, TRIAP1, TLR2

Column: peerj-13-20467-s006.xlsx-c5_go_v2023_2_Hs_symbols-Unnamed_1616
Genes (34): UQCC6, VEGFA, ULK4, TIMP3, TRPM4, SLC1A2, TRIM28, TM7SF3, SYT13, ZDHHC18, VPS37D, TGFB3, TICAM1, SLK, ZNF823, TEX14, TRIB1, ZMIZ1, ZNF423, ZFYVE27, TBC1D4, STK4, TRIM5, RPS6KB1, ZNF445, SPIDR, VPS4B, TRMT61A, SIRT2, TLR4, TRIM10, VAV3, STK33, VRK1

Column: peerj-13-20467-s006.xlsx-c5_go_v2023_2_Hs_symbols-Unnamed_1617
Genes (34): STK39, ZNF16, SYT15, SPINDOC, VPS39, TLR6, TICAM2, UNC13A, ZDHHC19, STMN1, VRK2, TBC1D5, VCAM1, TEX15, SLC1A3, ZMYND10, VSIR, UQCR10, TMED4, TRPV1, ZNF425, SLTM, TRIM37, TRIM11, TRMT61B, TRIM24, ZNF503, TIRAP, TRIM51, RPS6KB2, ZNF829, TGFBR1, VIL1, SIRT4

Column: peerj-13-20467-s006.xlsx-c5_go_v2023_2_Hs_symbols-Unnamed_1618
Genes (34): ZMYND8, TLE1, VRK3, ZNF426, TIFA, STOML2, TRIM15, ZNF540, TRIOBP, VPS41, ZNF219, TRIM32, SIRT5, SYT17, RPS6KC1, TRIM51G, VTN, ZDHHC2, STON1, UQCR11, THAP11, TRPV4, SPO11, SMAD3, ZNF83, UNC5A, TRPC4AP, TCAF1, SLC22A13, TMEM101, VILL, TEX19, TLR9, VCAN

Column: peerj-13-20467-s006.xlsx-c5_go_v2023_2_Hs_symbols-Unnamed_1619
Genes (34): SLC25A1, UNC5B, TRIM58, TRIM52, SPOCD1, VDR, ZNF598, ZNF268, UQCRB, TRPV6, ZNF212, TCAF2, TMEM100, THAP3, WAC, VMA21, ZNF835, TLR2, RPS6KL1, VWA8, SYT2, SIRT6, SMAD4, STOX1, TRRAP, STRIP2, ZDHHC20, TRPV4, VPS45, TMEM106A, TFAP4, ZNF429, TRIM21, TIMP1

Column: peerj-13-20467-s006.xlsx-c5_go_v2023_2_Hs_symbols-Unnamed_1620
Genes (34): SYT3, SPOUT1, WARS1, VPS11, TCF7L2, ZNF836, TRIM27, TRIM56, TSG101, ZNF43, TSC2, ZDHHC21, TRIM6, VEGFA, THOC1, UNC5C, VPS4A, RRAD, TMEM108, UQCRC1, TFDP1, SIRT7, WDR26, SMAD5, SLC25A13, ZNFX1, STX4, ZNF296, TLR3, ZNF335, TMEM107, TSEN2, STRADB, TIRAP

Column: peerj-13-20467-s006.xlsx-c5_go_v2023_2_Hs_symbols-Unnamed_1621
Genes (34): WDR77, ZPBP2, STT3B, UQCRC2, TRPA1, RRAGA, ZNF837, TSHB, VPS16, THOC5, ZNF430, WARS2, TFDP2, VEGFB, VPS4B, ZNF335, SLC16A1, TSHR, SUDS3, UNC5D, SLC25A15, TMEM108, ZNF365, SPRTN, TLR4, ZDHHC22, TSEN34, TMEM132A, SYT4, TRIM58, TRIM31, TCIRG1, TKFC, SMAD6

Column: peerj-13-20467-s006.xlsx-c5_go_v2023_2_Hs_symbols-Unnamed_1622
Genes (34): TFDP3, TMEM204, TSEN54, TRIM32, UQCRFS1, VEGFC, SLC16A12, SRCAP, TRPC1, VPS50, THRA, SULF1, ZNF365, SLC25A16, RRAGB, TLR6, TMEM198, ZDHHC23, TLR1, TRIM59, TSHZ3, ZNF385A, SMG9, ZNF431, STUB1, UNCX, ZSWIM8, WEE1, VPS18, TSHR, WDR81, SYT5, ZNF84, TENM1

Column: peerj-13-20467-s006.xlsx-c5_go_v2023_2_Hs_symbols-Unnamed_1623
Genes (31): STX2, WDR91, TRPC3, TSNAX, ZNF488, ZNF804A, TLR7, TRIM6, TFPT, TMEM33, TERT, VPS33A, SREBF1, THRAP3, ZDHHC24, SLC16A2, TMEM38A, VEGFD, WEE2, VPS51, SYT6, RRAGC, SMNDC1, ZNF432, UNK, TSHZ3, TLR10, TRIM33, SLC25A19, SUN1, TSN

Column: peerj-13-20467-s006.xlsx-c5_go_v2023_2_Hs_symbols-Unnamed_1624
Genes (33): TMEM9, SLC16A3, WFDC2, SMO, ZPR1, ZDHHC3, TESC, SUN2, UPF3B, THRB, STX4, SLC25A2, RRAGD, SREBF2, ZNF841, TSPAN4, TRIM62, TLR9, UQCRH, TGFA, WNK1, VPS35, TRPC4, ZNF433, TSKU, VIL1, TRIM38, SYT7, TMEM38B, ZNF536, TSNAX, TLR2, VPS52

Column: peerj-13-20467-s006.xlsx-c5_go_v2023_2_Hs_symbols-Unnamed_1625
Genes (32): TRPC5, TGFB1, TMBIM4, TF, ZNF436, VPS39, SRF, UQCRQ, WNK2, TMEM9B, TRIM39, STXBP4, SLC25A37, ZDHHC4, WFS1, TLR2, TSPAN32, TMEM53, TLR3, SYT8, VPS53, TRIM64, TSPAN17, ZNF675, ZNF844, UQCRHL, VIP, SLC16A9, RRAS, TSPAN8, SMPD1, SVBP

Column: peerj-13-20467-s006.xlsx-c5_go_v2023_2_Hs_symbols-Unnamed_1626
Genes (31): TRIM64B, SNAI1, TRPC6, ZNF438, TLR3, TSSK1B, SUMO1, SLC25A38, ZNF683, TSPY1, WNT1, RRAS2, TFAP2B, TMF1, USH1C, VKORC1, UQCRQ, TSPO, TMBIM6, WNK3, TRIM40, SLC17A1, SYT9, VPS54, SWAP70, ZDHHC5, SRPK1, TLR4, ZNF845, VPS41, TGFB2

Column: peerj-13-20467-s006.xlsx-c5_go_v2023_2_Hs_symbols-Unnamed_1627
Genes (31): SUMO4, TSSK2, TGFBR1, TRPC7, USH1G, SRPK2, URI1, TAB2, VNN1, WNK4, TSPOAP1, ZNF439, SNAI2, TSPY10, RRM1, SLC17A3, ZDHHC6, TRIM64C, SLC25A39, TMED4, ZNF703, TLR4, TLR5, TFF2, TRIM45, WNT10B, TMOD2, ZNF846, VPS8, SYDE1, TMPRSS6

Column: peerj-13-20467-s006.xlsx-c5_go_v2023_2_Hs_symbols-Unnamed_1628
Genes (32): SLC27A1, SNCA, RSKR, TTC21B, TFR2, SRY, VPS35, TMEM100, TRPM2, USH2A, TACR1, WWP1, TNC, TLR6, ZDHHC7, ZNF85, TGM1, TNF, SUPT16H, ZNF44, ZNF750, UROS, TSPY2, SYDE2, TLR7, SLC19A1, VSNL1, TSSK3, VSTM5, WRN, TRIM59, TRIM65

Column: peerj-13-20467-s006.xlsx-c5_go_v2023_2_Hs_symbols-Unnamed_1629
Genes (31): TRPM4, TUBB2B, VTN, TLR7, TNFAIP3, TNF, ZNF440, SNCB, TGFB1, SYK, TLR9, VTA1, TACR3, VSIR, USP15, ZDHHC8, WWP2, WRNIP1, SS18, TSSK6, ZNF850, THAP1, SUPT20H, TRIM60, SLC19A2, RTCA, ZNHIT1, TMEM101, SLC27A2, TRIM68, USP33

Column: peerj-13-20467-s006.xlsx-c5_go_v2023_2_Hs_symbols-Unnamed_1630
Genes (31): TRIM65, TLR8, WARS1, USP30, TMEM106A, TAF1, USP9X, WWTR1, VSTM5, SUPT3H, THAP5, TSPY3, XRCC2, SS18L1, TNFAIP6, ZNF852, TRIM7, SLC2A10, VTI1A, RTCB, SYNE2, ZDHHC9, TLX1, TUSC3, TIPE3, TGFB2, SNW1, TUNAR, SLC19A3, ZNF441, TRPM8

Column: peerj-13-20467-s006.xlsx-c5_go_v2023_2_Hs_symbols-Unnamed_1631
Genes (31): THOC1, TNFRSF10B, SNX6, TRIM67, WAS, TMEM127, USP48, ZNF853, TRIM77, TAF9, RTEL1, VTCN1, UST, TYROBP, XRCC3, SYNJ2BP, SUPT7L, TLX2, TSPY4, VTI1B, ZNF442, TXNL1, TLR9, ZFPL1, SSB, SLC30A5, SLC1A3, TRPV1, TGFB3, XBP1, TNFRSF11A

Column: peerj-13-20467-s006.xlsx-c5_go_v2023_2_Hs_symbols-Unnamed_1632
Genes (30): XDH, TRIM72, SUSD6, SSRP1, XRCC5, U2AF1, TNFRSF11A, SOCS2, TMED1, ZNF860, SLC22A11, TRPV2, SLC35B2, RTKN, UBAC2, TSPY8, VAPA, VAMP1, TNFRSF11B, WASF1, VTN, TRIM8, ZFYVE1, THOC5, TAT, ZNF443, TMEM161A, TAC4, TMF1, TGM2

Column: peerj-13-20467-s006.xlsx-c5_go_v2023_2_Hs_symbols-Unnamed_1633
Genes (31): RUNX1, TACR1, TSPY9, SOCS3, TBC1D4, SLC35C1, WARS2, UBA2, UBE2B, XIAP, TSC1, THBS1, WASF3, ZG16, SUV39H1, TRPV4, ZNF865, SLC22A12, TNFRSF12A, TNFRSF1B, VASH2, TMEM9B, TMPRSS6, TMED2, VARS2, ST18, WASHC1, TRIML1, TICRR, XRCC6, ZNF444

Column: peerj-13-20467-s006.xlsx-c5_go_v2023_2_Hs_symbols-Unnamed_1634
Genes (31): UBE2Q1, VASP, ZNF148, THY1, WASF3, TNFSF10, WASHC2C, TMEM106A, ZNF445, TACR2, TNFRSF19, TIMELESS, XYLB, TBX1, UBAC1, STAG1, TRPV5, TSPYL1, ZNF875, WASHC2A, SLC22A13, TNF, TMSB4X, VASN, RUNX2, SUV39H2, XPNPEP1, SOD1, TRIML2, SLC35D2, TSC2

Column: peerj-13-20467-s006.xlsx-c5_go_v2023_2_Hs_symbols-Unnamed_1635
Genes (28): SVIP, SOD2, WASHC3, YARS1, TACR3, UBE3A, TNF, XPNPEP2, TSG101, TIAM1, TIPIN, STAG2, ZNF446, SLC38A1, TNFSF4, TMEM126A, TSPYL2, SLC23A1, ZNF622, TRPV6, RUNX3, UBE2A, WASHC2C, VAX1, WDR62, TNFRSF1A, VAT1, TBX2

Column: peerj-13-20467-s006.xlsx-c5_go_v2023_2_Hs_symbols-Unnamed_1636
Genes (30): VAX2, UBR5, TSKU, STAG3, TACSTD2, TSC22D3, TIPRL, XPNPEP3, SON, TSLP, RUVBL1, WNK1, TNS2, ZNF878, VDAC1, SLC39A8, TMEM258, TNFSF10, TNFAIP1, SWI5, WASHC3, WASHC5, TNFRSF1B, SLC23A2, YARS2, TIFAB, ZNF449, UBE2B, TSPYL4, TBXA2R

Column: peerj-13-20467-s006.xlsx-c5_go_v2023_2_Hs_symbols-Unnamed_1637
Genes (29): XPO1, WASHC4, SLC44A1, TSC22D4, TK1, TSPYL5, VCAM1, SWSAP1, VDAC2, YES1, WASL, UCN, TNFSF11, TSPAN32, RUVBL2, SLC25A1, ZNF45, TNFAIP3, TMEM33, TNXB, TAFA4, STAT1, ZNF879, TSPAN15, TBXAS1, UBE2C, TLR2, SORT1, WNT1

Column: peerj-13-20467-s006.xlsx-c5_go_v2023_2_Hs_symbols-Unnamed_1638
Genes (29): TSHR, SYCP1, TOB1, ZNF880, TCF12, TIPE1, TNFSF8, TNFSF12, TLE6, WASHC5, VDAC3, WNT10B, RYK, YIPF5, TSPYL6, ZNF451, WDCP, SLC25A10, UBE2D1, TLR4, YME1L1, SOX10, SLC44A2, STAT2, UCN3, TSPAN6, TAFA5, TMEM43, VCAN

Column: peerj-13-20467-s006.xlsx-c5_go_v2023_2_Hs_symbols-Unnamed_1639
Genes (29): YTHDC2, SOX2, ZNF883, WBP2, TCF7L2, SYF2, WNT11, TSKU, RYR1, VHL, TMEM45B, STAT3, UBE2D2, TLR9, UCP2, SLC25A11, TSSC4, SLC44A3, TNIP1, WDR19, ZNF454, VCL, TLK1, YME1L1, TNFSF14, TOMM70, TSPAN8, TIPE3, TSPO

Column: peerj-13-20467-s006.xlsx-c5_go_v2023_2_Hs_symbols-Unnamed_1640
Genes (29): TOP2B, TMF1, WNT2, WDPCP, SAMHD1, UBE2D3, WDR77, VEGFA, TSSK1B, TNIP2, SYVN1, TTC4, YOD1, SLC25A12, TNIK, ZNF888, UNC119, TM7SF3, STAT4, TLK2, TDO2, TAOK2, ZAP70, TSPAN12, SOX4, TNFRSF10B, VPS13A, ZNF460, SLC44A4

Column: peerj-13-20467-s006.xlsx-c5_go_v2023_2_Hs_symbols-Unnamed_1641
Genes (28): TTLL12, TNIP2, SZT2, TM9SF4, STAT5A, SAR1A, SOX8, TSPO, UNC13A, TEAD2, ZC3HAV1, ZC3H12A, SLC25A13, TSSK2, SLC44A5, ZNF891, VPS13C, TM4SF5, TNFRSF11A, WDR11, ZNF461, TBC1D21, UBE2D4, TNKS, WNT2B, TP53, VEGFC, TMIGD3

Column: peerj-13-20467-s006.xlsx-c5_go_v2023_2_Hs_symbols-Unnamed_1642
Genes (30): TSPO2, TEK, ZER1, TUBB, WIPF1, WDR83OS, VPS35, SLC25A15, TNFRSF19, ZNF467, UNC13B, SAR1B, SOX9, TMBIM6, CNOT12, TADA1, ZNF892, TMSB4X, TP63, ZRANB3, TSSK3, TNKS, TSSK4, STAT5B, SLC4A7, TMEM14B, TBC1D24, UBE2E1, VEGFD, WNT3

Column: peerj-13-20467-s006.xlsx-c5_go_v2023_2_Hs_symbols-Unnamed_1643
Genes (28): SP100, TNFRSF1A, STAT6, TSSK6, SARS1, WHRN, ZFAND2A, SLC51B, TBCCD1, VHL, TPR, ZNF468, TMC1, TNKS2, TNC, VPS54, TMEM250, SLC25A16, UBE2I, TESC, WNT10B, TNNI2, TADA2B, WNT3A, ZNF90, TUBB4B, TSPOAP1, UNC13C

Column: peerj-13-20467-s006.xlsx-c5_go_v2023_2_Hs_symbols-Unnamed_1644
Genes (29): SLC25A17, ZFAND2B, TNR, SARS2, TMEM67, WLS, TADA3, TTC39B, UBE2J2, ZNF91, TMC2, TFAP4, TRARG1, WNT4, TBX1, SLC52A3, TNRC6A, SPDEF, ZNF469, STN1, VRK2, TTLL12, VIM, TUSC2, TSTD1, TNF, UQCC2, WNT3A, TNFSF10

Column: peerj-13-20467-s006.xlsx-c5_go_v2023_2_Hs_symbols-Unnamed_1645
Genes (29): TMEM8B, TULP3, TTC7A, XAB2, TAF1, ZMPSTE24, WNK1, ZNF92, TBX20, TMED10, VWA8, SPG11, TXK, UBE2L3, TREM2, SLC25A19, USP14, VLDLR, SBK1, TNFSF11, ZNF470, SUDS3, TTC21B, WNT5A, TFF1, TNFAIP3, TNRC6B, SLC5A7, TNXB

Column: peerj-13-20467-s006.xlsx-c5_go_v2023_2_Hs_symbols-Unnamed_1646
Genes (29): UBE2L5, ZNF93, TRERF1, SUGT1, TYK2, USP34, WRAP53, ZNF471, TBX21, WNT7A, TNFSF14, SLC5A8, SLC25A2, SPHK1, TAF10, TUB, WARS2, XRCC5, TWIST1, TNRC6C, SBK2, TP53, TMEM102, VPS13B, ZNF418, TFRC, TNFAIP6, IFT56, TMOD3

Column: peerj-13-20467-s006.xlsx-c5_go_v2023_2_Hs_symbols-Unnamed_1647
Genes (29): SUMO1, TP63, TAF12, UBE2L6, WASF1, SLC25A21, YAP1, ZNF98, TBX5, TUBA1A, TGFB1, WWP2, TRH, TNIK, VPS54, USP46, IFT70A, ZNF598, TMPRSS11A, TMEM109, TWSG1, ZNF473, TOB1, SLC6A3, WT1, TIPE2, SPHK2, TYRO3, SBK3

Column: peerj-13-20467-s006.xlsx-c5_go_v2023_2_Hs_symbols-Unnamed_1648
Genes (28): TAF2, TBXA2R, ZNF99, SLC25A25, TOP2A, TNIP1, TMEM132A, XBP1, SLC6A9, UBE2N, VSX1, YJU2, TRIB3, USP47, ZNRF1, TULP1, TGFB2, SUMO3, WWTR1, SCG5, SPI1, TNF, TNFRSF10B, ZNF479, TXNDC12, TYROBP, WDR26, TP73

Column: peerj-13-20467-s006.xlsx-c5_go_v2023_2_Hs_symbols-Unnamed_1649
Genes (29): TTC5, SPIN2B, TCAF1, WDR81, UBA7, VTN, SUN1, TOP2B, ZSCAN1, TGFB3, TUNAR, TNKS, XPO1, TRIM16, YME1L1, TPBG, TMEM14A, TYRO3, TNIP2, ZNF48, UBE2S, SCN8A, SLC7A11, ZNRF2, TNFRSF11A, TAF4, USP8, SLC25A32, XBP1

Column: peerj-13-20467-s006.xlsx-c5_go_v2023_2_Hs_symbols-Unnamed_1650
Genes (29): YTHDC1, XCL1, WDR93, SCP2, UBE2V1, TOM1L1, TAF5, ZSCAN10, VWC2, UBD, ZNF480, TRIM24, TGFBR1, XPO4, TNFRSF14, ZNRF3, CDC50A, TNIP3, TCAF2, SMOX, SUN2, UTRN, SLC25A44, TTF1, TPD52L1, TOPORS, UACA, TWIST1, SPN

Column: peerj-13-20467-s006.xlsx-c5_go_v2023_2_Hs_symbols-Unnamed_1651
Genes (29): ZSCAN12, TCP11L2, UBE2V2, XIAP, ZNF483, CDC50B, UBAC2, SUPT16H, TOX2, TAF5L, TOM1L2, TNFRSF1A, TRIM25, UTS2, TGFBR2, TWNK, ZBTB1, TPR, SCYL1, VWC2L, SMPD1, UBE2K, ZNRF4, SPRY2, XPO5, SLC27A1, TTN, WWOX, TOB1

Column: peerj-13-20467-s006.xlsx-c5_go_v2023_2_Hs_symbols-Unnamed_1652
Genes (29): SLC27A2, UBE2L6, ZSCAN16, UBE3A, TOP1, SPTLC1, ZNF484, TGFBR3, ZRANB1, TXN, ZC3H12A, TMEM37, DRC5, UBASH3A, XRCC2, TOX3, TUB, SCYL2, TRADD, VAMP2, TAF6, XPO6, TRIM33, XAF1, TNFRSF1B, SUPT20H, SMPD2, VXN, TP53

Column: peerj-13-20467-s006.xlsx-c5_go_v2023_2_Hs_symbols-Unnamed_1653
Genes (29): ZDHHC12, TP53, TXN2, TRAF2, TNFRSF4, UBE2N, CRIPTO, TGM2, TP53RK, ZNF485, ZSCAN18, TMEM38A, UBASH3B, SMPD3, XRCC5, ZSWIM8, TOP2A, SQSTM1, TAF6L, WASF1, TUBA1A, TRIM41, SLC27A3, VAMP3, SUPT20HL1, XPC, SCYL3, XPO7, UBE3C

Column: peerj-13-20467-s006.xlsx-c5_go_v2023_2_Hs_symbols-Unnamed_1654
Genes (29): SRA1, UBE2W, TMEM38B, SUPT20HL2, VAMP7, TEK, SMPD4, TAF7, TRAF3IP2, XPOT, ZNF486, TOP2B, ZSCAN2, TP53BP1, TRIM63, ZDHHC8, XPNPEP3, XRCC6, TH, TP73, SLC27A4, ZYG11B, SELENOO, TXNDC2, UBE2B, TUBB, TNFSF11, WASF3, UBE3D

Column: peerj-13-20467-s006.xlsx-c5_go_v2023_2_Hs_symbols-Unnamed_1655
Genes (28): TRAF4, TEKT1, TNFSF18, SRC, SUPT3H, TMEM53, THBD, TXNRD1, TRIM68, UBL7, UBE2D1, ZMYND10, XRCC3, VAMP8, YIF1A, WASHC5, TP53INP1, YAP1, SLC27A5, ZNF487, ZSCAN20, SMS, TPBG, TOP3A, TULP1, UBE4A, SEPHS1, TAF9

Column: peerj-13-20467-s006.xlsx-c5_go_v2023_2_Hs_symbols-Unnamed_1656
Genes (28): SEPHS2, TMF1, TXNRD2, SLC27A6, TPD52L1, UBQLN1, TNFSF4, TAF9B, SRGN, ZSCAN21, YIF1B, ZNF490, UBE2D3, TULP2, TEKT2, SNCA, VANGL1, TRIM71, TOP3B, ZNF207, TP53INP2, SUPT7L, YBX2, YARS2, THBS1, UBE4B, TRAF5, WASL

Column: peerj-13-20467-s006.xlsx-c5_go_v2023_2_Hs_symbols-Unnamed_1657
Genes (28): UBQLN1, TOPBP1, SEPTIN1, TPR, TEKT3, TXNRD3, ZNF491, WDPCP, TRAF6, TNFSF8, TIAM1, TRIM72, UFD1, SRPK2, ZNF746, SOAT1, ZSCAN22, UBE2N, TP63, SURF6, TANK, TULP3, YIPF5, YKT6, TMSB4X, VANGL2, SLC2A1, YBX3

Column: peerj-13-20467-s006.xlsx-c5_go_v2023_2_Hs_symbols-Unnamed_1658
Genes (28): YME1L1, VAX2, TAOK1, TP73, TEKT4, UBE2W, TNIP1, TRIP4, SEPTIN10, SUV39H1, SRPX, YKT6, SLC2A3, ZNF777, TRAF7, UGT1A1, TWF1, SOX4, WDR1, YES1, ZSCAN23, UBR1, TICAM1, TPT1, TNF, TP53, TYRO3, ZNF492

Column: peerj-13-20467-s006.xlsx-c5_go_v2023_2_Hs_symbols-Unnamed_1659
Genes (28): ULBP1, TWF2, ZAP70, TNIP2, ZNF493, WDR47, YOD1, SLC2A6, VCP, SRSF6, UBA5, TICAM2, ZSCAN25, ZNF827, TRAT1, TAOK2, SUV39H2, TNFRSF11A, YRDC, TRA2A, TRPM2, TRADD, UBR2, SPHK1, TEKT5, UBE3A, SEPTIN11, TP53BP1

Column: peerj-13-20467-s006.xlsx-c5_go_v2023_2_Hs_symbols-Unnamed_1660
Genes (28): SPHK2, ZNF496, SST, TRAF1, SUZ12, TIE1, ZBED2, TRPM4, TNFRSF1A, SEPTIN12, WDR62, TREM2, YWHAB, ZBTB6, VDAC1, ZNHIT3, SLC2A9, ULBP2, TP53BP2, TXN2, TNIP3, TAOK3, UBR3, TRA2B, UBQLN1, ZSCAN26, UBAP2L, TERT

Column: peerj-13-20467-s006.xlsx-c5_go_v2023_2_Hs_symbols-Unnamed_1661
Genes (28): TP53I13, TNFRSF1B, TESK1, TRAF6, TREML4, TRAF2, TIFAB, TXNRD2, TOLLIP, SSTR3, ZNHIT6, UBASH3B, SEPTIN14, ZNF497, SLC34A1, ZSCAN29, TARDBP, ULBP3, WEE1, UBQLN2, ZDHHC8, SPNS2, VGF, TRPV1, SWI5, UBXN8, ZBED3, YWHAE

Column: peerj-13-20467-s006.xlsx-c5_go_v2023_2_Hs_symbols-Unnamed_1662
Genes (27): TIMELESS, ZNF500, TNFSF11, TP53INP1, ZRSR2, UCHL5, UBAC1, UMOD, ZFYVE1, SEPTIN2, TET1, WHRN, UBB, TRH, TRERF1, ZBTB1, TOMM70, TRAF3, UBQLN4, SPR, VGLL4, TRPV4, SLC35A2, TBC1D24, SYCE1, ZSCAN30, YWHAG

Column: peerj-13-20467-s006.xlsx-c5_go_v2023_2_Hs_symbols-Unnamed_1663
Genes (28): WNK1, SLC35A3, ZW10, VIP, UBE2C, UNC13D, ZNF501, TBC1D7, ZSCAN31, SEPTIN3, TP73, SYCE1L, TSC1, SPTA1, YWHAH, TRIM13, TIMP1, UGT1A1, TNK2, UBR1, ZBTB16, UBD, TRIAP1, TP53, TEX101, TRAF3IP2, ZMIZ2, ST3GAL1

Column: peerj-13-20467-s006.xlsx-c5_go_v2023_2_Hs_symbols-Unnamed_1664
Genes (27): ZNF502, ZBTB20, VIPR2, UBE2K, ZSCAN32, TRIM13, WNT1, UGT3A1, TNNC1, TRAF4, TSC2, UBR2, SEPTIN4, SPTLC1, TPSAB1, SYCE2, UNC93B1, YWHAQ, UBE2S, ST6GAL1, SLC35B4, TRIM15, SPMIP10, TPD52L1, TIRAP, ZNF205, TBL2

Column: peerj-13-20467-s006.xlsx-c5_go_v2023_2_Hs_symbols-Unnamed_1665
Genes (27): TPPP, TLR2, SEPTIN5, SPTLC2, ZBTB46, TOMM7, ZSCAN4, ZNF217, TF, SLC37A4, UGT3A2, ZNF506, UBE2T, TRAF5, TPST1, TRIM14, ZBED6, ST8SIA2, SYCE3, VPS18, TRIM16, UBXN1, TSHB, UPF1, TBX2, WNT10A, UBE2S

Column: peerj-13-20467-s006.xlsx-c5_go_v2023_2_Hs_symbols-Unnamed_1666
Genes (27): SEPTIN6, TGFB1, ZC3H12A, TRADD, TLR4, ZBTB7B, WNT10B, UBTF, UPK1B, SYCP1, ZNF510, STAMBP, SPTLC3, TSHR, UCHL1, TPR, TOMM70, ZNFX1, TRIM21, ZSCAN5A, ULK1, SLC38A1, UBE3A, TBX3, TRIM15, VPS35, TRAF6

Column: peerj-13-20467-s006.xlsx-c5_go_v2023_2_Hs_symbols-Unnamed_1667
Genes (26): URI1, ZC3H12A, SPTSSA, UBXN1, ZNF511, SEPTIN7, TLR6, WNT11, UQCR10, ZSCAN5B, UBTF, SLC39A14, TPRA1, TRIM22, UCMA, TRAF2, ZDHHC1, TSPO, TGFB2, TRAF7, TOR1A, STAT1, VPS4B, TRIM16, TCIM, SYCP2

Column: peerj-13-20467-s006.xlsx-c5_go_v2023_2_Hs_symbols-Unnamed_1668
Genes (26): SPTSSB, UCP1, TWF2, TGFBR1, WNT16, STAT5B, TRAF3, ZNF512, TPCN1, SEPTIN8, UCN, ZDHHC11, TDG, TRAP1, SLC39A8, UCHL5, SYCP2L, TLR7, TRIM21, VPS54, ZSCAN5C, TPX2, UQCR11, USP14, ZC3HAV1, TRIM25

Column: peerj-13-20467-s006.xlsx-c5_go_v2023_2_Hs_symbols-Unnamed_1669
Genes (24): TWIST1, TRIM22, ZCCHC3, UQCRB, TPCN2, ZDHHC11B, TDP1, IFT54, SLC45A2, STEAP3, SEPTIN9, TGFBR2, TRIM3, TLR9, SYCP3, UCP2, VSNL1, TRAPPC12, ZNF512B, USP15, WNT2, UHMK1, SRBD1, TRAT1

Column: peerj-13-20467-s006.xlsx-c5_go_v2023_2_Hs_symbols-Unnamed_1670
Genes (26): SRD5A3, SETX, TWIST2, TRIM24, TDP2, ZNF514, TRIM32, ZSCAN9, TPR, TREM2, UFD1, TREX1, ULK1, ZDHHC12, SLC45A3, TMBIM6, TGFBR3, ZFP36L1, USP17L2, STIL, WIF1, UQCRC1, TRAF3IP2, SYN1, WNT2B, UFL1

Column: peerj-13-20467-s006.xlsx-c5_go_v2023_2_Hs_symbols-Unnamed_1671
Genes (24): TGFBR3L, WNT3, WLS, TRAF4, SRM, ZFPM1, SGK1, TWSG1, TRIM25, TRIM34, UQCRC2, UFL1, ZDHHC14, TADA1, USP18, ZNF516, TELO2, TRIAP1, ZW10, TMEM161A, SLC46A1, UMOD, TRAT1, STK11

Column: peerj-13-20467-s006.xlsx-c5_go_v2023_2_Hs_symbols-Unnamed_1672
Genes (25): THBS1, SLC4A1, TRIM38, UNC13B, SRP9, TXN2, ZDHHC15, UNG, ZNF517, TRAF6, TMIGD1, UQCRFS1, TADA2A, TRIM27, STK17A, ULK3, SGK2, TRDN, TRIM13, WNK1, ZFPM2, TENT4A, TRIM21, WNT3A, USP20

Column: peerj-13-20467-s006.xlsx-c5_go_v2023_2_Hs_symbols-Unnamed_1673
Genes (24): TRIM39, UNC80, WNK2, ZDHHC17, ZFYVE27, TXNIP, SRR, SGK3, ZNF518A, TADA2B, TNC, USP27X, UNC5B, TERB1, TRIM15, WNT4, TRIM28, THBS4, TRIM32, STK17B, TRAFD1, TREM2, UNK, SLC4A4

Column: peerj-13-20467-s006.xlsx-c5_go_v2023_2_Hs_symbols-Unnamed_1674
Genes (25): USP29, TRIM21, UPF1, ZMIZ1, TERB2, WNT5A, UQCRH, SLC4A7, TRIM31, TNF, STK24, ZNF518B, TRIM35, SHPK, WNK4, SRRD, URI1, TRH, UPK3A, TRIM41, TRAT1, TADA3, ZDHHC18, TYK2, THY1

Column: peerj-13-20467-s006.xlsx-c5_go_v2023_2_Hs_symbols-Unnamed_1675
Genes (22): TRIAP1, ZNF219, USP38, STK25, SHPRH, TRIM36, WNT5B, TRIM32, ZDHHC19, UQCC5, TNFAIP3, SSB, USF1, TAF1, SLC52A1, ZNF519, TRIM44, TYMS, WNT1, TIAM1, UQCRHL, TRIM22

Column: peerj-13-20467-s006.xlsx-c5_go_v2023_2_Hs_symbols-Unnamed_1676
Genes (23): ZDHHC2, TIE1, WNT10A, ZNF521, ST3GAL1, SLC52A2, TRIB3, STK26, USF2, USP10, TRIM24, TAF10, WNT6, UQCRC1, TRIM5, UBA5, TRIM37, SIK1, USP44, UQCRQ, TERF2, ZNF304, TNFRSF11A

Column: peerj-13-20467-s006.xlsx-c5_go_v2023_2_Hs_symbols-Unnamed_1677
Genes (23): TERF2IP, TRIM39, TRIM27, ZNF524, UBE2D1, USP14, URI1, TAF12, WNT10B, TNFRSF1B, STK3, TRIM52, ZNF322, SLC52A3, ST3GAL2, TIMP1, SIK2, USP50, TRIM25, TRIM38, USH1C, WNT7A, ZDHHC20

Column: peerj-13-20467-s006.xlsx-c5_go_v2023_2_Hs_symbols-Unnamed_1678
Genes (24): WNT7B, TRIM56, ZNF525, UBE2D3, ZDHHC21, TRIM28, TAF2, ST3GAL3, TIRAP, WNT11, USP15, SLC5A3, TRIM44, USH1G, STK4, TNFSF10, USP22, SIK3, USP7, ZNF335, USF1, TRIM32, TRIM71, TERT

Column: peerj-13-20467-s006.xlsx-c5_go_v2023_2_Hs_symbols-Unnamed_1679
Genes (25): WNT8A, USH2A, USP33, UVRAG, UBE2L3, ZNF365, ZNF526, TRIM58, ZDHHC22, TAF4, TEX12, TRIM5, TRIM46, ST3GAL4, TJP1, USP18, TREM1, TRIM34, STK40, TNFSF4, USH1C, SIL1, TRIM75, WNT16, SLC5A6

Column: peerj-13-20467-s006.xlsx-c5_go_v2023_2_Hs_symbols-Unnamed_1680
Genes (25): ST3GAL5, VAMP2, ZNF488, USP20, TRIOBP, TRIM58, USP47, USH1G, ZNF527, TLR4, TRIM52, TREM2, TEX15, TNIP1, STPG1, ZDHHC23, UBE2O, WNT8B, TRIM38, SLC5A8, TRIM6, TAF5, WNT2, USP45, SIRT1

Column: peerj-13-20467-s006.xlsx-c5_go_v2023_2_Hs_symbols-Unnamed_1681
Genes (24): VAPB, STRADB, ZDHHC24, TNIP2, USP25, WNT9A, TRPC1, ZNF528, TREML1, ST3GAL6, VAMP3, USH2A, TRIM39, SLC6A8, UTY, TEX264, TRIM62, TAF5L, WNT2B, SIRT2, ZNF516, UBE3A, TLX3, TRIP13

Column: peerj-13-20467-s006.xlsx-c5_go_v2023_2_Hs_symbols-Unnamed_1682
Genes (25): SIRT3, ZNF580, TMEFF2, VAMP7, TRPC3, SLC7A11, VCL, WNT3, TRIM71, TREML4, ST6GAL1, TRIM40, TRNP1, ZNF529, TFAP4, TRIM68, WNT9B, USP38, USP13, UVRAG, STX4, ZDHHC3, TNIP3, TAF6, UBR1

Column: peerj-13-20467-s006.xlsx-c5_go_v2023_2_Hs_symbols-Unnamed_1683
Genes (24): USP47, USP14, ZNF530, XBP1, SLC7A7, TRIM8, TREX1, TFDP3, STXBP1, SIRT4, TRRAP, TMEM102, TNNT2, ST6GALNAC1, WNT3A, TRIM44, UXS1, TRPC6, UBR2, ZNF703, VDR, TAF6L, ZDHHC4, VAMP8

Column: peerj-13-20467-s006.xlsx-c5_go_v2023_2_Hs_symbols-Unnamed_1684
Genes (24): ZDHHC6, TRPM4, VEGFA, TAF7, VAC14, TNS2, TRIP6, VAPA, TRIM5, TRIP11, SIRT5, TFEB, ZP3, UBR5, WNT4, XK, TMEM18, TSC1, STYK1, SMPD1, ST6GALNAC2, USP16, ZNF532, USP7
